Paper: PMC8747265
Gene lists read by software from the paper's tables and supplementary files (Rummagene). Names were converted to human gene symbols, whatever the organism studied; row order is not kept.

Column: polymers-14-00016.nxml--Unnamed_0
Caption: galactans. In fact, residue D resembled a sulfated galactan isolated from M. exasperatus [22] (**Table 4**)  Chemical shifts (ppm) of 1H and 13C NMR signals of residues A/A’, B, and D compared to literature values for sulfated galactans isolated from the tunic of different species of ascidians (SG1: Clavelina sp. [21]; SG2: H. monus [52]; SG3: M. exasperatus [22]) and iduronic acid from the flesh of different species of ascidians [23] (IdoA: α-L-iduronic acid; IdoA 2S: α-L-iduronic acid sulfated on C2)H1H2H3H4H5H6C1C2C3C4C5C6
Genes (7): RLN2 C5 HMX1 C3 C4A C6 C2
